Paper: PMC6565597
Source: Rummagene, which extracts columns of genes from supplementary tables. Genes are given as human symbols even where the study used another organism, and not in the table's order.

Column: MGG3-7-e720-s002.doc-0-Supplementary_Table_S1_Gene_panel
Caption: bioinformatics analyses. A kidney disease‐associated gene analysis panel including 63 genes was developed (Table **S1**)  Click here for additional data file
Genes (7): INPP5E, RPGRIP1L, TRIM32, NPHP1, ZNF423, CEP41, BBS12

Column: MGG3-7-e720-s002.doc-0-Supplementary_Table_S1_Gene_panel_1
Caption: bioinformatics analyses. A kidney disease‐associated gene analysis panel including 63 genes was developed (Table **S1**)  Click here for additional data file
Genes (6): IFT80, BBS10, CEP290, TMEM67, REN, NEK8

Column: MGG3-7-e720-s002.doc-0-Supplementary_Table_S1_Gene_panel_2
Caption: bioinformatics analyses. A kidney disease‐associated gene analysis panel including 63 genes was developed (Table **S1**)  Click here for additional data file
Genes (7): BBS1, IFT43, PKHD1, CEP164, NEK1, WDR35, TMEM237

Column: MGG3-7-e720-s002.doc-0-Supplementary_Table_S1_Gene_panel_3
Caption: bioinformatics analyses. A kidney disease‐associated gene analysis panel including 63 genes was developed (Table **S1**)  Click here for additional data file
Genes (7): DYNC2I2, PKD2, MUC1, TMEM231, B9D2, IFT172, CC2D2A

Column: MGG3-7-e720-s002.doc-0-Supplementary_Table_S1_Gene_panel_4
Caption: bioinformatics analyses. A kidney disease‐associated gene analysis panel including 63 genes was developed (Table **S1**)  Click here for additional data file
Genes (7): B9D1, IFT140, MKS1, WDR19, BBS9, TMEM216, PKD1

Column: MGG3-7-e720-s002.doc-0-Supplementary_Table_S1_Gene_panel_5
Caption: bioinformatics analyses. A kidney disease‐associated gene analysis panel including 63 genes was developed (Table **S1**)  Click here for additional data file
Genes (7): ARL6, IFT122, TMEM138, BBS7, WDPCP, PDE6D, MKKS

Column: MGG3-7-e720-s002.doc-0-Supplementary_Table_S1_Gene_panel_6
Caption: bioinformatics analyses. A kidney disease‐associated gene analysis panel including 63 genes was developed (Table **S1**)  Click here for additional data file
Genes (7): UMOD, ANKS6, BBS5, OFD1, GLIS2, TCTN3, LZTFL1

Column: MGG3-7-e720-s002.doc-0-Supplementary_Table_S1_Gene_panel_7
Caption: bioinformatics analyses. A kidney disease‐associated gene analysis panel including 63 genes was developed (Table **S1**)  Click here for additional data file
Genes (7): NPHP4, IQCB1, ALMS1, DYNC2H1, TTC8, TCTN2, BBS4

Column: MGG3-7-e720-s002.doc-0-AHI1
Caption: bioinformatics analyses. A kidney disease‐associated gene analysis panel including 63 genes was developed (Table **S1**)  Click here for additional data file
Genes (6): INVS, BBS2, SDCCAG8, CSPP1, NPHP3, TTC21B

Column: MGG3-7-e720.nxml--Family_No
Caption: 44 bilateral PKD patients (Table 1), PKD1 heterozygous mutations were detected in 35 patients, PKD**2**  The mutation sites in three unilateral PKD patientsP45ZNF423P46BBS2BBS9CSPP1IFT122TTC8P47NPHP4PKHD1
Genes (9): BBS2, TTC8, PKHD1, ZNF423, CSPP1, BBS9, NPHP4, IFT122, CASP1
